Paper: PMC6374299
Source: Rummagene, which extracts columns of genes from supplementary tables. Genes are given as human symbols even where the study used another organism, and not in the table's order.

Column: fimmu-10-00172.nxml--Receptors
Caption: factors that affect the accumulation and activation of MDSCs in PMN are summarized in **Table 2**  Factors associated with MDSC accumulation/activation in the PMNCXCR2–CCR2CXCR4CCR1TLR2TLR4VLA-4VEGFR1
Genes (7): CCR1, CXCR2, TLR4, TLR2, FLT1, CXCR4, CCR2
